Source: Rummagene, which extracts columns of genes from supplementary tables. Genes are given as human symbols even where the study used another organism, and not in the table's order.

Genes (10): IGFBP1, VAV3, GAD2, CCER2, DDIT4L, IGSF11, KRT78, ACSM3, COL5A2, RPL37
Column: 12864_2024_10191_MOESM4_ESM.xlsx-Overlapped_DEGs-Table_S4_The_overlapped_DEGs_and_DELs_of_two_phase

Paper: PMC11034058
